Paper: PMC8441076
Source: Rummagene, which extracts columns of genes from supplementary tables. Genes are given as human symbols even where the study used another organism, and not in the table's order.

Column: mmc2.xls-Sheet1-Unnamed_2
Caption: Data S1. The data of time course RNA sequencing, related to Figure 2
Genes (96): MAP3K4, CDC16, TP53, SMAD3, VIM, KRT19, CDK11B, CDC25C, SNAI1, CDK3, PFKFB3, MAPK1, CDC37, HK2, CDK18, CDK1, MAP4K4, EZH2, MAPK3, ZEB1, MAP2K4, AKT1, CDK12, MEF2A, CTCF, CDK17, COL4A2, PDK1, MAP3K3, CDK15, WDR5, CDC27, CDK6, CDC26, PSMD9, CDK7, CDC25A, LDHA, MAP2K7, MAP2K5, HK1, GAPDH, COL1A2, CDK13, MAP4K3, MAP3K1, CDK5, CDC23, MAP2K3, BMP1, SMAD1, CDC42, SLC2A6, COL4A4, SMAD5, CDKN1A, BMI1, ACTA2, HRAS, COL4A1, BMP6, SLC2A1, COL3A1, CDK16, KDM2B, ALDOA, CDK8, SMAD6, CDK2, NRAS, PGK1, SNAI2, MAP2K6, MAP3K5, SMAD9, CDK19, CDK20, CDK14, ENO1, MAP2K2, TGFB1, COL1A1, CDKN2B, CDK4, CDKN2A, SMAD4, KRAS, CDK9, BMP2, MAPK14, SMAD2, MAP2K1, CDC6, MAP3K2, PDK3, COL2A1
